Source: Rummagene, which extracts columns of genes from supplementary tables. Genes are given as human symbols even where the study used another organism, and not in the table's order.

Genes (38): KRT78, MUC21, AHNAK, ADAM9, KRT4, CSTB, SASH1, LMO7, FLG, ANXA2, NR4A2, TMPRSS11B, SCEL, CRNN, EHF, SPRR3, PABPC1, KRT13, SPRR1B, TMPRSS11D, LPIN1, PPL, MYO5B, NIBAN2, CAST, S100A10, SPINK5, EMP1, MAL, TGM3, SEMA3F, KLK13, ERO1A, ATF6B, ECM1, ERGIC2, RND3, ANXA1
Column: v1.xml-Table_3-Gene

Paper: PMC6711784
